Source: Rummagene, which extracts columns of genes from supplementary tables. Genes are given as human symbols even where the study used another organism, and not in the table's order.

Genes (28): ACAN ACTN3 ADAMTS14 AMPD1 BGN BMP4 CASP8 COL12A1 COL1A2 COL3A1 COL5A1 DCN EMILIN1 FBN2 FCRL3 FMOD FOXP3 GDF5 HIF1A IGF2 IL1B IL6 MMP1 MMP10 MMP12 TIMP2 TNC VEGFA
Column: v1.xml-TABLE_1-Genes

Genes (9): ACAN BGN BMP4 CASP8 COL1A1 COL5A1 KDR MMP3 VEGFA
Column: v1.xml-TABLE_2-Gene-genes_interaction

Paper: PMC13642649
